Paper: PMC11666463
Source: Rummagene, which extracts columns of genes from supplementary tables. Genes are given as human symbols even where the study used another organism, and not in the table's order.

Column: 41589_2024_1684_MOESM2_ESM.xlsx-1_mia_golgi-Ras-LOCKR-PL_4hr-Gene_names; 41589_2024_1684_MOESM2_ESM.xlsx-1_mia_golgi-Ras-LOCKR-PL_24hr-Gene_names; 41589_2024_1684_MOESM2_ESM.xlsx-1_358_golgi-Ras-LOCKR-PL_24hr-Gene_names
Genes (285): ABHD14B, ACAD9, ACOT7, ACTB, AHCY, AHNAK, AHSA1, AIMP1, AK4, ALDH1A1, ALDH1A3, ALDOA, ALYREF, ANXA1, ANXA11, ANXA4, ANXA6, ANXA7, ARCN1, ARL6IP4, ASNS, ATP5F1A, ATP5F1B, ATP5F1C, ATP5MG, ATP5PO, BCLAF1, BMS1, C1QBP, CA2, CAD, CAND1, CAT, CBS, CCT2, CCT3, CCT4, CCT5, CCT6A, CCT7, CFL1, CHTOP, COTL1, CSE1L, CSTB, CUX1, DARS1, DCD, DDX5, DHX9, DLAT, DLST, DNM1L, DYNC1H1, DYNLT1, EEF1B2, EEF1D, EEF1G, EEF2, EIF2S2, EIF3D, EIF4A1, EIF4A3, ELAVL1, ENO1, EPRS1, ERH, ERLIN1, EWSR1, FAF2, FAU, FBN2, FDXR, FLNA, FLNB, FN1, FSCN1, FUS, GAPDH, GART, GATD3, H4C1, HADHB, HDLBP, HGSNAT, HINT1, HNRNPA0, HNRNPA2B1, HNRNPA3, HNRNPD, HNRNPF, HNRNPK, HNRNPM, HNRNPU, HP1BP3, HSP90AA1, HSP90AB1, HSP90B1, HSPA5, HSPA8, HSPA9, HSPB1, HSPD1, HSPH1, HYOU1, IARS1, IGF2BP2, IGF2BP3, IMMT, IQGAP1, KHDRBS1, KRT18, LAMA3, LARS1, LDHA, LDHB, LGALS1, LGALS3, LMNA, LONP1, LSM4, MAP4, MAPK1, MCCC1, MCM4, MDH2, MIF, MRGPRX4, MTHFD1, MVP, MYH10, MYH9, MYL6, NAMPT, NKAP, NONO, NPM1, NQO1, NSF, NSMCE1, NSUN2, NUCLEOLIN, NUP98, OPA1, P4HB, PAPOLG, PARK7, PCK2, PCMT1, PCNA, PDCD6, PDCD6IP, PDIA6, PEAK1, PEBP1, PFKP, PFN1, PGAM1, PGK1, PHB1, PHB2, PHGDH, PKM, PNP, POLR3D, PPIA, PRDX1, PRDX5, PRDX6, PRKDC, PSMD3, PTBP1, PTMA, PYGB, PYGL, RAN, RARS1, RGS11, RNPS1, RPL10, RPL11, RPL13, RPL14, RPL15, RPL18, RPL18A, RPL19, RPL21, RPL22, RPL23, RPL23A, RPL24, RPL27, RPL27A, RPL28, RPL29, RPL3, RPL31, RPL32, RPL34, RPL35, RPL35A, RPL4, RPL5, RPL6, RPL7, RPL7A, RPL8, RPL9, RPLP2, RPN1, RPS11, RPS14, RPS18, RPS2, RPS20, RPS23, RPS24, RPS25, RPS3A, RPS4X, RPS6, RPS7, RPS8, RPS9, RTTN, S100A11, S100A4, S100A6, S100A8, S100A9, SERPINB9, SERPINH1, SFPQ, SFXN1, SLC25A4, SLC25A5, SLC25A6, SNRPD1, SOD1, SORBS2, SRRM1, SSBP1, STAT1, STOML2, SUB1, SURF6, SYNCRIP, TARDBP, TBXT, TCP1, TECR, TKT, TMEM263, TMSB10, TMSB4X, TPI1, TRAP1, TRIM25, TTN, TUBB, TUBB3, TUBB4A, TUBB4B, TUBB6, TUBB8, TUFM, TXN, U2AF2, UBA1, UBA2, UQCRC2, VDAC1, VDAC2, VDAC3, VIM, WARS1, WDR1, XPO1, XRCC6, YARS1, YWHAB, YWHAE, YWHAQ, YWHAZ

Column: 41589_2024_1684_MOESM2_ESM.xlsx-1_mia_golgi-Ras-LOCKR-PL_4hr-Gene_name; 41589_2024_1684_MOESM2_ESM.xlsx-1_mia_golgi-Ras-LOCKR-PL_24hr-Gene_name; 41589_2024_1684_MOESM2_ESM.xlsx-1_358_golgi-Ras-LOCKR-PL_4hr-Gene_name; 41589_2024_1684_MOESM2_ESM.xlsx-1_358_golgi-Ras-LOCKR-PL_24hr-Gene_name
Genes (260): ABHD14B, ACAD9, ACOT7, AHCY, AHNAK, AHSA1, AIMP1, AK4, ALDH1A1, ALDH1A3, ALYREF, ANXA1, ANXA11, ANXA4, ANXA6, ANXA7, ARCN1, ARL6IP4, ASNS, ATP5F1A, ATP5F1B, ATP5F1C, ATP5MG, ATP5PO, BCLAF1, BMS1, C1QBP, CA2, CAD, CAND1, CAT, CBS, CCT2, CCT3, CCT4, CCT5, CCT7, CHTOP, COTL1, CSE1L, CSTB, CUX1, DARS1, DCD, DDX5, DHX9, DLAT, DLST, DNM1L, DYNC1H1, DYNLT1, EEF1B2, EEF1D, EEF1G, EEF2, EIF2S2, EIF3D, EIF4A3, ELAVL1, EPRS1, ERH, ERLIN1, EWSR1, FAF2, FAU, FBN2, FDXR, FLNA, FLNB, FN1, FSCN1, FUS, GAPDH, GART, GATD3, H4C1, HADHB, HDLBP, HGSNAT, HINT1, HNRNPA0, HNRNPA2B1, HNRNPA3, HNRNPD, HNRNPF, HNRNPK, HNRNPM, HNRNPU, HP1BP3, HSP90B1, HSPA9, HSPB1, HSPD1, HSPH1, HYOU1, IARS1, IGF2BP3, IMMT, IQGAP1, KHDRBS1, KRT18, LAMA3, LARS1, LDHA, LDHB, LGALS1, LGALS3, LMNA, LONP1, LSM4, MAP4, MAPK1, MCCC1, MCM4, MDH2, MIF, MRGPRX4, MTHFD1, MVP, MYH9, MYL6, NAMPT, NKAP, NONO, NPM1, NQO1, NSF, NSMCE1, NSUN2, NUCLEOLIN, NUP98, OPA1, P4HB, PAPOLG, PARK7, PCK2, PCMT1, PCNA, PDCD6, PDCD6IP, PDIA6, PEAK1, PEBP1, PFKP, PFN1, PHB1, PHB2, PHGDH, PNP, POLR3D, PRDX5, PRDX6, PRKDC, PSMD3, PTBP1, PTMA, PYGL, RAN, RARS1, RGS11, RNPS1, RPL10, RPL11, RPL13, RPL14, RPL15, RPL18, RPL18A, RPL19, RPL21, RPL22, RPL23, RPL23A, RPL24, RPL27, RPL27A, RPL28, RPL29, RPL31, RPL32, RPL34, RPL35, RPL35A, RPL4, RPL5, RPL6, RPL7, RPL7A, RPL8, RPL9, RPLP2, RPN1, RPS11, RPS14, RPS18, RPS2, RPS20, RPS23, RPS24, RPS25, RPS3A, RPS6, RPS7, RPS8, RPS9, RTTN, S100A11, S100A4, S100A6, S100A8, S100A9, SERPINB9, SERPINH1, SFPQ, SFXN1, SLC25A4, SLC25A6, SNRPD1, SOD1, SORBS2, SRRM1, SSBP1, STAT1, STOML2, SUB1, SURF6, SYNCRIP, TARDBP, TBXT, TCP1, TECR, TKT, TMEM263, TMSB10, TMSB4X, TPI1, TRAP1, TRIM25, TTN, TUBB3, TUBB6, TUBB8, TUFM, TXN, U2AF2, UBA1, UBA2, UQCRC2, VDAC1, VDAC2, VDAC3, WARS1, WDR1, XPO1, XRCC6, YARS1, YWHAB, YWHAE, YWHAQ, YWHAZ

Column: 41589_2024_1684_MOESM2_ESM.xlsx-1_358_golgi-Ras-LOCKR-PL_4hr-Gene_names
Genes (284): ABHD14B, ACAD9, ACOT7, ACTB, AHCY, AHNAK, AHSA1, AIMP1, AK4, ALDH1A1, ALDH1A3, ALDOA, ALYREF, ANXA1, ANXA11, ANXA4, ANXA6, ANXA7, ARCN1, ARL6IP4, ASNS, ATP5F1A, ATP5F1B, ATP5F1C, ATP5MG, ATP5PO, BCLAF1, BMS1, C1QBP, CA2, CAD, CAND1, CAT, CCT2, CCT3, CCT4, CCT5, CCT6A, CCT7, CFL1, CHTOP, COTL1, CSE1L, CSTB, CUX1, DARS1, DCD, DDX5, DHX9, DLAT, DLST, DNM1L, DYNC1H1, DYNLT1, EEF1B2, EEF1D, EEF1G, EEF2, EIF2S2, EIF3D, EIF4A1, EIF4A3, ELAVL1, ENO1, EPRS1, ERH, ERLIN1, EWSR1, FAF2, FAU, FBN2, FDXR, FLNA, FLNB, FN1, FSCN1, FUS, GAPDH, GART, GATD3, H4C1, HADHB, HDLBP, HGSNAT, HINT1, HNRNPA0, HNRNPA2B1, HNRNPA3, HNRNPD, HNRNPF, HNRNPK, HNRNPM, HNRNPU, HP1BP3, HSP90AA1, HSP90AB1, HSP90B1, HSPA5, HSPA8, HSPA9, HSPB1, HSPD1, HSPH1, HYOU1, IARS1, IGF2BP2, IGF2BP3, IMMT, IQGAP1, KHDRBS1, KRT18, LAMA3, LARS1, LDHA, LDHB, LGALS1, LGALS3, LMNA, LONP1, LSM4, MAP4, MAPK1, MCCC1, MCM4, MDH2, MIF, MRGPRX4, MTHFD1, MVP, MYH10, MYH9, MYL6, NAMPT, NKAP, NONO, NPM1, NQO1, NSF, NSMCE1, NSUN2, NUCLEOLIN, NUP98, OPA1, P4HB, PAPOLG, PARK7, PCK2, PCMT1, PCNA, PDCD6, PDCD6IP, PDIA6, PEAK1, PEBP1, PFKP, PFN1, PGAM1, PGK1, PHB1, PHB2, PHGDH, PKM, PNP, POLR3D, PPIA, PRDX1, PRDX5, PRDX6, PRKDC, PSMD3, PTBP1, PTMA, PYGB, PYGL, RAN, RARS1, RGS11, RNPS1, RPL10, RPL11, RPL13, RPL14, RPL15, RPL18, RPL18A, RPL19, RPL21, RPL22, RPL23, RPL23A, RPL24, RPL27, RPL27A, RPL28, RPL29, RPL3, RPL31, RPL32, RPL34, RPL35, RPL35A, RPL4, RPL5, RPL6, RPL7, RPL7A, RPL8, RPL9, RPLP2, RPN1, RPS11, RPS14, RPS18, RPS2, RPS20, RPS23, RPS24, RPS25, RPS3A, RPS4X, RPS6, RPS7, RPS8, RPS9, RTTN, S100A11, S100A4, S100A6, S100A8, S100A9, SERPINB9, SERPINH1, SFPQ, SFXN1, SLC25A4, SLC25A5, SLC25A6, SNRPD1, SOD1, SORBS2, SRRM1, SSBP1, STAT1, STOML2, SUB1, SURF6, SYNCRIP, TARDBP, TBXT, TCP1, TECR, TKT, TMEM263, TMSB10, TMSB4X, TPI1, TRAP1, TRIM25, TTN, TUBB, TUBB3, TUBB4A, TUBB4B, TUBB6, TUBB8, TUFM, TXN, U2AF2, UBA1, UBA2, UQCRC2, VDAC1, VDAC2, VDAC3, VIM, WARS1, WDR1, XPO1, XRCC6, YARS1, YWHAB, YWHAE, YWHAQ, YWHAZ
